Paper: PMC2763854
Source: Rummagene, which extracts columns of genes from supplementary tables. Genes are given as human symbols even where the study used another organism, and not in the table's order.

Column: 1471-2350-10-103-S5.XLS-A_Table_5-Additional_Table_5_Associations_between_obesity-related_SNPs_and_mortality_adjusted_for_age_among_males_only; 1471-2350-10-103-S4.XLS-A_Table_4-Additional_Table_4_Associations_between_obesity-related_SNPs_and_cancer_mortality_adjusted_for_age_and_gender; 1471-2350-10-103-S6.XLS-A_Table_6-Additional_Table_6_Associations_between_obesity-related_SNPs_and_cardiovascular_mortality_adjusted_for_females_only; 1471-2350-10-103-S3.XLS-A_Table_3-Additional_Table_3_Associations_between_obesity-related_SNPs_and_cardiovascular_mortality_adjusted_for_age_and_gender
Caption: stratified by gender, the association was statistically significant only among males (see Additional file **5**)  Additional file 5Associations between obesity-related SNPs and mortality adjusted for age among males only  Click here for file
Genes (9): ASAH1, CTSG, LEPR, LPL, PON1, PON2, PPARD, PPARG, TEAD1

Column: 1471-2350-10-103-S1.DOC-0-Gene_symbol
Caption: dbSNP identifiers of the polymorphisms in obesity-related pathways selected are shown on Additional file **1**  Additional file 1Description of single nucleotide polymorphisms in obesity-related genes investigated in the Odyssey Cohort  Click here for file
Genes (7): LEPR, LPL, MAOA, PON1, PON2, PPARD, PPARG
